Gene lists read by software from the paper's tables and supplementary files (Rummagene). Names were converted to human gene symbols, whatever the organism studied; row order is not kept.

Genes (76): ASXL1, NUMA1, ARID1B, ATR, NOTCH1, TSC2, PRKDC, PAK5, MTUS2, KDM5C, PIK3CA, CREBBP, RET, NOTCH3, FGFR3, PRF1, PRDM16, ATRX, GNAS, FLT4, AKAP9, DNMT3A, BCL11B, SRC, EPHA5, AMER1, PTCH1, EP300, COL1A1, MN1, RPL22, FOXO3, BCR, LRP5, EPHB6, TERT, KAT6B, SPECC1, MRTFA, MED12, APC, BCOR, ARID1A, CARD11, MTOR, MYH9, CHD5, AFF3, NACA, PTPRD, SMARCA4, SPEN, HECW1, ZNF668, TCF7L2, PTEN, MYH11, LTBP3, RALGDS, BRD3, CBFA2T3, PALLD, STXBP2, CHD6, NUTM2B, BCL9, RARA, KDR, JAK3, ZBTB16, CIC, PML, BRD4, AR, ATM, KMT2A
Column: oncotarget-08-108020-s005.xlsx-Pathway_annotations-Supplementary_Table_4_Pathway_annotations_of_top_72_colorectal_tumor_and_top_10_ovarian_carcinoma-associated_genes; oncotarget-08-108020-s006.xlsx-Sheet1-Unnamed_5
Caption: ovarian tumorigenesis (Figure 2) were identified. Pathway annotation of each gene is given in **Supplementary Table 4**

Paper: PMC5746122
